Paper: PMC12839176
Source: Rummagene, which extracts columns of genes from supplementary tables. Genes are given as human symbols even where the study used another organism, and not in the table's order.

Column: cells-15-00129.nxml-Table_A2-Gene
Genes (11): PPIA, SOX2, ALDH1A3, CCL5, POU5F1, CXCL11, POU5F2, NANOG, LGR5, TERT, KDM5B
